Gene lists read by software from the paper's tables and supplementary files (Rummagene). Names were converted to human gene symbols, whatever the organism studied; row order is not kept.

Genes (9): MMP8, LCN2, S100A9, MPO, PADI3, ZCCHC12, TMEM35A, CAMP, S100A8
Column: NIHMS778057-supplement-supp_table17.xlsx-P1-module-Gene_ID
Caption: These latter patterns appeared specific to the proteome-level data (Extended Data Fig. 8 c–f, **Supplementary Table 17**)

Genes (11): MPO, BPI, KYNU, MMP9, S100A8, MMP8, CAMP, PADI3, S100A9, TMEM35A, LCN2
Column: NIHMS778057-supplement-supp_table17.xlsx-P1-module-Gene_ID_1
Caption: These latter patterns appeared specific to the proteome-level data (Extended Data Fig. 8 c–f, **Supplementary Table 17**)

Genes (2205): NFXL1, USP47, EXOSC8, RBFA, ERLIN1, NSUN2, NDUFS3, POLR2B, TATDN1, MTA1, GREB1, CCDC88C, KLHDC4, LTA4H, SRP14, PES1, H1-2, GIMAP6, TUBA1A, HOOK2, TAB3, TRIM47, PPIL3, EHD4, ATG2A, OAS1, YY1, PELO, PAAF1, MADD, CYBRD1, RIOK2, MGP, GLMP, HSD17B7, PSMG2, OTUB1, STXBP3, AKAP9, PIGR, KIAA0753, GFPT1, ITIH3, CERCAM, FBXO2, IPO4, PLIN1, MAP2K4, USP10, STXBP2, SLU7, CYBA, MAP1B, CDON, AKT1S1, BASP1, NCAPH, PIR, PHGDH, ARMCX2, NOLC1, AKAP10, CCT5, COPE, AK2, ELAPOR1, NDUFV3, SYTL2, PNPLA7, COMT, WWOX, PLCB3, CA3, FHIP2B, CCT4, SERPINI1, ATP6V1G1, ANXA3, PTPRS, GRIPAP1, HK3, PARP15, HELZ2, DENR, PNPT1, ECM1, APIP, NIBAN2, CDC42BPA, LZIC, ANKIB1, TXN, LIMS1, ANXA6, ITGA7, ERBB3, SARS2, MISP, ERBIN, TBC1D5, MRPS2, NAT9, MOCOS, SPR, ACLY, AIMP2, KTN1, LAP3, PON2, GGA2, LRRC41, HSD17B14, VCP, CKAP4, SYNCRIP, POP1, CAD, CBR3, AHDC1, NOL11, RIOK3, KCTD18, FABP3, SENP8, DDX52, DHRS3, XRCC4, POLG2, PRP4K, PDCD6IP, SIRT5, SEC16A, FHL5, ESYT2, SAA2-SAA4, PDXDC1, RMDN1, SOD3, LGALS3, AKR7A3, TOP1MT, CRYZL1, PDLIM2, AHNAK2, EXOSC10, CUL3, ABRAXAS1, TES, MRPL37, RPS6KA1, ZC3HAV1, TACSTD2, ATXN1, C1D, COPRS, EFHD1, CHORDC1, SLC38A10, LUM, KRT77, NUDCD3, ACAD8, POLD1, NT5C, ITIH5, CYB5R1, ALDH1B1, PGM3, XIAP, TRIM33, CTDP1, MLPH, IGFBP3, AKAP8L, TDP2, IL16, SND1, RNF31, MAP4, ERCC4, LYPD5, NHSL3, TSLIG3A, FCGBP, CUL4A, MANBA, C6, MRNIP, TNC, TOLLIP, EIF4G1, EFEMP1, EIF2AK4, IARS1, PRKN, TGFB1, GPLD1, ZZEF1, RAD18, RABL6, SCGB1D2, SCIN, CCT8, CENPC, ART5, CLIP1, LDAF1, HEXD, FILIP1L, SEC31A, AEBP1, THEMIS2, SUN2, PLS1, LIMA1, RO60, AP3B1, TAT, RIOX2, MYOF, TTI2, PIBF1, LOX, RANBP2, TYMP, EIF3K, BOD1L1, CRKL, ELAC2, ZNF24, KNG1, TMEM70, AGMAT, PRCC, HNRNPU, RPL7, AARS1, GPRC5A, SNX30, AHR, SBDS, WNK1, MAP1A, MRPL30, PSMB3, PLCG1, WDR12, DAPL1, NID1, SF1, RPN2, MCM7, NQO2, PGM2L1, MICAL1, MACROH2A2, IDH3A, NHLRC2, OPLAH, AMBP, HEBP1, METTL17, BABAM2, M6PR, SF3A2, RBMXL3, COL2A1, CAND1, HMGCL, CPT2, ZMYND8, ASNS, SURF6, PPM1F, CALML5, PYCR2, DTX2, AP5B1, SEPTIN1, HSPA8, REPS1, PMM2, PPAT, VPS25, DMAC2, ZNF830, THBS1, COPA, GSN, REEP5, GIGYF1, ECPAS, TPD52, DRAP1, FKBP9, GLYATL2, GSR, AHNAK, GPATCH1, DPYSL2, ANKRD44, PLIN4, DCXR, SCRN2, RPS10, MRC1, MYO1G, CST4, TPM1, DTYMK, CNRIP1, SP100, PPP1R9A, FBXW12, RPTOR, NDUFA6, CNOT12, PRSS1, GPD1, GOLGA5, XPC, NUBP1, EIF4G3, FCRL6, IDNK, LILRA6, SLC27A3, KRT1, PTGR1, SDF4, TP53RK, HSPA14, MAPK15, NECTIN4, ADAR, UQCR10, MYO1D, NADSYN1, MAN2B1, PLOD3, C2orf69, LRRC1, EIF2S3, SVIL, H2BC18, GTF2IRD2, PKM, CHERP, CTSB, METAP2, ATRX, DYNC1LI2, HSPD1, TOM1L1, APOE, ESS2, HNRNPA3, DDX6, PDZK1, OMD, R3HCC1, EEIG1, HNMT, HAUS7, SLC5A6, CCDC61, POC1B-GALNT4, FLVCR1, SP1, RSU1, TUBB3, SQSTM1, C8A, GPX8, SPATS2, DUS3L, RIF1, MCEE, SUN1, KARS1, SAA2, TPP2, STAT5A, YWHAB, THOP1, PLEKHG4, ELF1, HYPK, CYP20A1, SH3BGR, CYFIP1, EIF2A, COL5A1, ARHGEF28, PLEKHG3, CPOX, TUFT1, AGL, EIF3H, NTAQ1, PHB1, RNASEH2A, FCHSD1, MRPS34, NID2, RPLP2, KRT7, MYO1C, EIF2B4, GDI1, AOC3, CEP57, SLC3A2, GBP2, SHROOM3, ANKRD22, DNAAF2, NOL10, SUPT16H, ORC4, BCAM, ODR4, RAI14, NRDC, GIT2, SPAG1, TSC1, N4BP3, LRRC47, P3H1, SCAF1, ZNF429, PGP, SFRP2, GOLGA4, FARSB, NAGK, EIF4A2, STRN4, MEAK7, MARCKS, ELP2, LRIG1, RAB11FIP1, ISG15, ENPP1, CD5L, SERPINC1, MMP11, CRYZ, NIBAN1, LAMA1, ARHGEF11, USP5, SWAP70, GBP1, TMPO, RPL23A, MSH3, SERPINH1, PIGQ, LAMB1, WDR19, SART3, TDRD7, DCAF13, HNRNPM, TRIM25, MYO1E, NOL7, GLRX3, DGKH, UBAP2, RPP38, TUBA1B, OGDH, SCAPER, DCAF6, SETD1A, RBBP7, CSPG4, MATN2, PDIA4, RNH1, ACTN4, CARMIL1, CHAMP1, XPO6, C9, LAMA5, CROT, CTSG, HSPA4, NDC80, ARL2, UBR2, HTRA2, KIF16B, TRIP11, ASPSCR1, PDLIM3, SLFN5, ANXA5, AP3D1, PGM2, MRPL28, BRD8, AKAP8, ERC1, UBP1, LANCL1, ATAD3A, BCAT2, MTHFSD, GM2A, DDIT4L, EEF1G, MT1F, DYNC1LI1, SLX9, KISS1R, MRPL48, SRXN1, PDLIM5, HEATR1, SNX2, DENND2B, KRR1, ANOS1, SYNE1, IFI35, NLRP2, LMNA, ANKRD30A, PLBD1, ZCWPW1, HIRIP3, NDUFAF1, ABHD10, SP110, F13B, CARS1, IPO5, LANCL2, GSDMD, BMP2K, LMBRD1, GBF1, NOP58, APOL2, STAB1, PAICS, FECH, CDC123, OTUD3, PDCD2, MMRN2, S100A4, FKBP4, CUL7, CEP170, TCEAL3, H2AC21, MLH1, PFDN4, SERPINB5, FAM120B, PPIG, TOP3B, ENOSF1, UBQLN4, PGK1, SMARCA4, AIP, STUB1, CSK, CLEC3A, NAT1, HOMER3, TRIP6, PNP, MYL6B, TRMT5, TGS1, USP34, CYBB, DNAAF5, INCENP, PCK1, ENGASE, GATM, PLCG2, LNPK, HNRNPH2, ENAH, MATN4, TKFC, MRPL10, COL6A1, CHCHD6, PKD1L1, SDHA, ANKLE2, HRH3, ARFGAP3, ERBB2, STAT3, ZCCHC4, HNRNPH3, DIAPH1, ADAMTS4, HCFC1, POLE4, CAPZA2, ESD, GZMH, GIPC1, HMGN1, PRDX3, FOXJ3, DUSP23, GBA1, STON1-GTF2A1L, CACNA2D2, SYNPO2, GLO1, ADO, ETFB, ACAT1, RNF25, CDC20B, PTK2B, CAVIN1, SRRM2, ARFGEF3, KRT16, STAT6, UBR4, DHX38, DHRS2, GBP3, UFC1, TNS4, BCL9L, PPP6R2, WAPL, PFKL, COG4, DHX37, LRRIQ1, LAMC2, ARHGEF37, ZBED3, SKIC3, ARHGEF18, TTC9, FGL2, GAMT, LYPD3, GFM2, CDK6, HSPA9, SEC23B, HEATR5A, GORASP2, XYLB, ANKK1, MCM3, ZNF592, ACBD3, SIRT3, FMN1, MX1, UQCRHL, SPAG9, SNCG, MRPL44, DPP9, PTPN11, SSB, AKR1B1, SHMT1, PCDH1, PDE4DIP, BICRA, CLIC6, CETN3, PLTP, DCTPP1, MYO18A, AIMP1, TFRC, TAF3, FOXA1, CEACAM6, IMPA2, DST, SORBS3, SPRR3, LHPP, PTPA, EIF2B5, KIF5B, LMOD1, FLYWCH2, H6PD, RCC2, CD5, MPRIP, AGAP1, GGA1, MIEN1, BCLAF1, PYCR3, TRAPPC5, RPN1, UTP14A, GNA13, BCAS4, CPQ, A1BG, EVPL, LDLRAP1, ATPAF1, HSPA5, CASP7, AMACR, OAS3, TMC7, RPL6, IARS2, UTP23, PARN, EML1, PDHB, POLR1G, PPCDC, GTPBP4, REPIN1, TSC22D4, THBS2, KLKB1, CNTLN, CNDP2, AKAP12, FKBP5, PUM3, SASS6, LSR, IKBKB, CASP4, SCLY, URB1, CYB5R2, IBA57, FLNC, MOGS, RNPEP, PIP, METTL16, CMPK1, KHNYN, PGR, HTATSF1, MTCL1, PDE12, VWA8, RPL13A, NMS, ZNF703, MICALL1, METTL2B, KRT19, IRF3, IGFALS, NPEPL1, TUBA1C, PPP1R13L, AFDN, MFGE8, METTL13, FUCA2, SH3BP1, CFH, SEC23A, ACSL3, TACC2, DHCR7, DLAT, DEGS2, LENG9, DAB2, PTAR1, EPS8L1, KDM3A, ABHD11, BCAR3, ITIH4, MYO6, H1-5, COG1, RABEP2, ALB, MSH6, BCHE, C2orf76, SEPTIN4, RARS1, CCDC88B, P4HB, MVK, SF3B4, UBA6, RFC4, CMC2, C4orf33, DMGDH, DSG2, WASHC2C, MAN2B2, CCT2, PPA2, THUMPD3, SEMA3F, TUFM, CFAP97, HRG, YLPM1, TTLL12, SPECC1, USP14, AFTPH, MAP7, DLST, VTN, ACADSB, NUDCD1, ZGPAT, GNB1L, HDGF, VPS28, SAFB2, TP53, EHBP1L1, FLII, NSUN5, CLEC3B, ACAN, CCDC93, TNK1, CNN3, ORM2, UQCC3, ANXA4, DDX59, EPHX1, SAMM50, MRPL9, MAF1, PARP4, ARSB, RTCA, HMGXB4, ALDH1L2, MCM5, GGCT, SH3KBP1, CEP43, PRKCSH, TOR1AIP1, ALDH1A2, ARHGAP29, EIF3J, TRAF3IP2, EEF1D, SCYL2, ZFYVE19, PLEK, COQ8B, PLEKHS1, GBP4, ATG3, ACOT4, NEK7, SEPTIN8, NHERF1, NCKIPSD, TOM1, MRPS31, ARHGAP17, NAV2, CAPS, ABTB2, TYW3, RBP1, AMPD2, LRBA, MUC5B, RASAL1, SCFD1, N4BP1, LSG1, ZNF318, DNAJC2, MMP9, CKAP2, DOK2, COL14A1, PARP1, HLA-DQA1, KANK2, GNB4, PEBP1, TBCE, ZC3H14, HAAO, BRWD1, RFTN1, CLYBL, GPI, SMOC2, DTL, RBP5, COCH, NGLY1, MIA2, GTF3C3, RRP36, KIF4B, PRPF8, IQGAP1, DNAJA4, ATG7, YTHDC2, TPRKB, NUFIP2, COPB1, CWC27, DOCK10, NDUFA10, ACAA1, ATP5F1B, TBC1D13, SPTAN1, PACSIN3, HIP1R, LRP1, SNAP29, ASS1, ESRP1, SCRN3, ZNF480, MYH11, HSD17B4, SERPINB6, GSTP1, DUSP3, PPFIA1, PIH1D1, CHGB, RAB13, NPTX1, UFL1, FLNA, MOV10, UBA1, CCDC170, PHC3, CAPG, SPARCL1, PCOLCE, GALNS, SDSL, GLI3, MYLK, ACSS1, IRAK4, ACADS, SERPINA10, SF3B1, RAD17, HINT1, HTATIP2, NARS2, DPP3, CD276, ARPC1B, CSRP2, TASOR, GMPR2, LSP1, CDH11, ATP6V1B2, CPNE3, IMMT, ACP2, DYNLT1, CALD1, SMARCAD1, C4A, SHARPIN, IFT74, CASP9, BCS1L, YBX3, PLCD1, LACTB, EXOSC2, ITGB2, EGLN1, MPHOSPH10, DKK3, DCPH1, ERMP1, KNTC1, HPX, ADAM15, UAP1L1, PSMD13, NNT, VPS13C, TSNARE1, FGA, PJA2, RPL21, SMC1B, RAD23B, TELO2, TERF2IP, TOP2A, MINK1, CPB1, KLHDC7B, TNFAIP2, HSPH1, FAM114A1, KHSRP, CLTA, NADK, CPPED1, ACSF3, PPP2R3A, DNTTIP2, LETM1, ATXN2L, HS1BP3, TNFAIP6, MASTL, GSTO1, NSL1, DDX27, HYI, EPB41L2, C7, BCL2L15, HDDC2, TMA16, DPT, MYL6, ALDH7A1, PREP, NOMO2, ZWINT, TSPO, MVP, CEACAM5, FGG, GATAD2B, ARHGAP12, TMEM263, DDX21, FARP1, SPTA1, BDH2, LGALS8, MYH9, TSR1, CGN, PSMB4, MDN1, PTK7, ALDH18A1, ARHGAP1, PSMF1, DDRGK1, BCAS1, TRIM22, KLHL38, ATP6V1F, DDB1, ACTN1, PPP6R1, SRSF9, UBTD2, EXOC4, CD2AP, CC2D1A, CCNH, STXBP5, USP24, PALLD, LTN1, IGHMBP2, EVL, MMP7, ACBD7, HMGN5, CENPE, ZFPL1, ZNF207, IVL, GMPS, ACTB, PPM1B, MEGF6, GRWD1, NCAPD2, SERPINA5, GNL3, POFUT1, CTSS, EPRS1, MMAB, GPD2, TAPBPL, LYPLA1, TCN1, NUMA1, ALOX15B, JUP, TLN1, SPEN, CIAO3, FTCD, MRPS25, SERBP1, HLA-DQB1, DHX57, GPRIN1, TGOLN2, PLAA, HSP90AB1, SCAF4, COASY, DARS1, SULT1A1, CBR4, CCAR2, CHDH, SBSPON, IK, CTU2, CAPN9, VPS35L, LEMD2, BAG4, CD2BP2, CAST, ALDH16A1, FHL3, STING1, LYZ, GTPBP10, PPP2R5C, HSD17B10, CAPN7, HRNR, LRPAP1, NCF1, PSMC4, GCA, ECE2, PRX, KRT23, TAGLN, SFRP4, DCK, AZGP1, LLGL2, ITGAM, SLC25A22, TLN2, HNRNPA1, CTU1, EFNA1, PSMB6, RPS2, NOM1, NUDT6, PLXNA4, TRAF3IP3, SPTBN1, TRUB1, MSH2, STK24, ZNHIT2, UQCRFS1, TMEM106B, DPYSL3, MAP1S, COL12A1, VWA5A, CLIC3, ATF7IP, PBLD, DLGAP4, PPIL1, SUGP1, CAPZA1, HUWE1, DSC2, CEP44, SETX, CRACR2B, DHX29, CISD3, AHSG, TANK, PUS1, VAV2, SCFD2, UFSP1, GOLIM4, TPSAB1, EPS15, SDF2L1, ADH1B, MAP3K20, SLC16A1, TIMM9, CARD8, ATP5PO, F12, LMNB1, FN1, EIF3A, SLC27A1, ICA1, PDHA1, TAGLN2, DCDC2, RETREG2, GRID1, FHL1, SEC24B, NANS, CERS5, CWF19L1, CPS1, PXK, WDR62, GLUD1, NUP210, TOPBP1, TBC1D4, MTSS1, CRELD2, DECR2, PSMD9, ZC3H4, PLEC, TRIP12, MACROD2, MYH14, BNIPL, FAHD1, PZP, MZT2B, LRRFIP1, ALDOC, FNTA, AHCY, ITIH1, ARHGAP21, CBARP, ARHGAP25, INTS13, STARD10, PSMD1, RCN1, ACTR5, RBM19, SYTL4, UTRN, PSAT1, SMTN, FLNB, RAI1, PITRM1, DNMT1, PDHX, PPM1G, SCRN1, THG1L, FBLN2, COQ7, SLC25A24, CNN2, LSM14A, HSPG2, C1orf198, OTUD6B, PTPN12, IFI44L, PARP9, CHI3L1, DBNL, PARVG, DYNC1I2, C5, VPS35, ECI1, PURB, FAT2, FOCAD, SPHK1, CAVIN3, FAHD2A, IWS1, UQCRC2, GSDME, ATL3, DIS3, SMC6, PTPRF, FBP1, UQCRC1, FYCO1, PLIN3, ERP29, VCPKMT, SYAP1, C8G, DAGLB, MTAP, PCYOX1L, TIMM50, LIMCH1, ANXA7, TFG, WDR81, SAMD9L, XPO1, ACTR1A, PDAP1, IMPDH1, MTHFD1, PRR15, SERPINB8, NPNT, PACSIN2, MUC16, EPB41, NAAA, TM9SF1, NGDN, RRP1, NT5C1B-RDH14, PRELP, CCDC186, DSG3, BPI, PCK2, AFAP1L2, CIT, SAA1, LMO7, PRUNE1, HPS5, KIAA1217, SYTL1, EPN3, GALNT3, RNF213, POR, ASPN, CPVL, PREB, DCTN1, APOBR, XAF1, NLE1, CDK5RAP3, FNBP1, KYNU, CTNNA1, S100A7A, ZNF804A, ITGBL1, BAG3, CCT3, ACAA2, HDHD3, TRIM56, TJP1, RABGGTA, VAV1, MPO, PCCA, POLI, OXNAD1, MMUT, MYO5B, ATXN3, EML2, ENPP2, MCM4, PAK4, MBD1, SULT2B1, SPOUT1, OSCAR, CCT7, OLA1, RNASET2, DDHD2, DCTN2, APPL1, AKR1A1, RIC8A, SAFB, APOL1, PDCD4, SLC7A6OS, EIF4B, BCAT1, CCDC124, STRN, PODN, MUC4, GTPBP3, CST5, SMCHD1, DDX31, DNAJC10, RASEF, STON2, SUCLG2, TBC1D23, CCDC9, SEPTIN9, PHETA2, PIP4K2A, LILRB1, NCF2, WRAP53, JMJD1C, TCOF1, KRI1, FMO3, PYGM, CDKN1B, SETD2, DSP, CD14, DLD, VGLL4, RIGI, GANC, AS3MT, DAP3, SPATS2L, PFAS, CRMP1, NBEAL1, WDR91, COMP, TOR1A, GANAB, RINT1, ARAP1, ALCAM, ESYT1, ITGA4, UBXN4, ALDOA, CARS2, MRPL13, ATP5F1A, TP53BP1, APEX1, PPP4R2, DTX3L, DRC1, RNASE4, SCAMP3, TRIM16, COL16A1, SH2D3A, HIVEP1, EEF1A1, GOLGB1, CGREF1, LAD1, CWC22, RPAIN, ARL11, SH2D4A, PGLS, LNPEP, STK25, MRPL4, PPT1, C3, KIF20B, CRIP1, VCAN, FTSJ3, G6PD, STAT1, ADH4, BLVRA, DOCK8, LBR, IFITM2, ECI2, MACF1, THRAP3, RPL5, SUSD2, FER1L5, CAMLG, MTDH, PPA1, NAXD, NUP133, IAH1, CYP4F11, AGT, SPATA20, CTSD, HABP2, PPIAL4G, FAM193B, ITIH2, PLIN5, WDFY4, DMAC1, WDR44, GBP6, MAD1L1, MACC1, GFM1, OGFR, GCAT, RCN3, GEMIN4, NUCB1, RPL31, FIZ1, PALM2AKAP2, C1orf116, RIPK4, ENPEP, SERPINF1, ATE1, DHRS4L2, RNASEL, TMCO4, FUCA1, ERAP2, MYO9B, RTF2, HGFAC, KANK1, EIF3B, USP40, SLC30A9, MAGED2, GPNMB, CPNE1, PCYOX1, COQ6, AKAP13, ME2, ALDH9A1, PC, B3GLCT, ELP1, ARHGEF16, FYB1, SEC14L2, GLYAT, CENPF, ALDH2, TPSB2, NOB1, ARHGEF2, RAB3IL1, PIGS, PLA2G7, SAMD9, ERAP1, TBCD, LSS, APC, SCYL1, UFD1, TET3, PROM1, AGRN, PMPCB, NIF3L1, RLIG1, PABPC3, COQ5, WDR18, LXN, GSTZ1, NIT1, CDK13, MMP3, PMF1-BGLAP, LPIN3, ASAH1, PGM1, VPS13D, ASL, MTCL2, TRMT10C, GPCPD1, ALDH5A1, GYG2, NAALADL2, IFIT2, EIF3F, KLRG2, CHTF18, SEMA4B, ARVCF, COPB2, SFT2D3, HSPA4L, TGFBI, PTPN9, PML, DCTD, ALG1, MTMR6, UMPS, EXOC8, MTX2, ARHGAP10, RPL10, MTG1, AP1G2, PDLIM1, COBL, C4BPA, YWHAE, GALNT2, TP53BP2, FHOD1, TEP1, EIF5B, KPNA2, CALB2, VSTM4, PAWR, HLTF, EPN2, SP140L, ANK1, INPP4B, UGGT1, ACTA2, COX5B, SERPING1, CALU, TIMELESS, ARHGAP18, EHD2, PARP14, ALDH1A3, LAMTOR5, EARS2, GPC4, HMCN1, NES, PSMD2, PCNT, HACL2, MELTF, ROS1, VPS33B, ARFGAP1, WDR1, PARVB, EZR, EDEM3, POSTN, HES4, MOB4, PGK2, RRP1B, TBC1D2B, PCMT1, NEK9, FKBP15, CDC37, QRICH1, TMED9, KRAS, APOD, CHI3L2, RABEP1, CYSRT1, GOLGA3, AZU1, THOC5, HIBCH, PCMTD1, CRTC2, ARHGEF40, DCTN4, GPAM, TAF5, MRPL12, TMED5, MT1E, PCYT1A, ALDH4A1, SQOR, HJURP, PRPF4, TRIM65, XRCC6, APOC1, LUZP1, TIMM44, CTNND1, FDXR, NLRC5, COL6A6, THUMPD1, GAPVD1, ETFA, COL15A1, PLPBP, STEAP4, ATIC, CALCOCO2, MMS19, TSPYL5, ANPEP, ZC3H13, CRTC3, ACTR10, TMEM214, PCF11, IST1, ECHDC1, NDUFB9, MYDGF, IDH1, NDUFS1, ACOT2, SACK1B, EPN1, RACK1, AIFM2, ADD1, IFIH1, PGAP6, GTF3C1, KRT18, SERPINB10, LRRC15, ACOX1, BCKDHA, POLR1B, NT5C3B, SPTB, ECH1, TARS3, EPAS1, ZCCHC8, GYS1, HAT1, KIAA1755, LRG1, ASCC3, GNPAT, PRKAR2A, GPN2, PKN1, SDR39U1, SFN, CASP1, C1S, PAK1IP1, IDH2, CANX, C1RL, MAST2, GLS, PNPO, OTUD4, RECQL, BIN2, CAPN2, PLOD1, CKB, DSTYK, RTN4, LCP1, MMP2, SSH3, PYGL, RNF181, PBXIP1, RAP1GDS1, IKBIP, PTBP3, NOP56, POLR3K, GRN, ANXA11, EXOSC7, ATP6V1H, DFFA, PFKM, ADK, IRF2BP2, GDPGP1, EMC1, HAGH, POTEF, TMEM43, ZNF814, AVL9, ATL2, LYRM4, PAPLN, PPP4R1, PTPN14, SELENBP1, RBM47, COL6A3, COL18A1, TIGD5, SH3GLB2, MRPL16, FETUB, IRF6, SMC5, UROD, NDUFA2, DDX19B, ENO3, FNDC1, GCFC2, PTPN23, H2BC9, SLC4A1AP, OPA1, PRPF3, LPCAT1, BAIAP2L1, NAPG, FGL1, SLC1A5, PRRC2C, H1-10, AFG2B, TXNDC5, RDH13, GUSB, BLVRB, THADA, LMCD1, PEPD, RPA1, CCT6A, XIRP1, FBL, TBC1D1, VIM, MRPS27, KANK4, ATG4B, PUDP, STX8, OLFML1, S100A10, LAMC1, COL6A2, PICALM, DTHD1, DHRS4, TG, CEP192, POTEE, TAX1BP3, GRPEL1, APMAP, APEH, TNS1, MKI67, CXCL10, UBASH3B, NUP155, EPB41L3, IRF2BP1, ITGAX, LPP, NMI, EP300, CORO1B, COG5, BIN1, PHLDB1, SLC44A2, DRC7, PPIC, SAE1, NDUFB4, ANXA2, TARS1, MRPL23, RHOT2, ZBP1, CCDC144A, ANKFY1, MTUS1, DIDO1, NDUFS2, HEXA, IFT27, NUP98, GSTM3, FOSL2, PLXNB2, TUBB4B, RAPH1, ACAT2, WIPI2, USP36, WASHC4, LTF, CCDC12, TANC1, UNC45A, COL1A2, AMPD3, CORO7-PAM16, CSTA, APLF, SUCLA2, CBR1, THBS3, ANGPTL2, ROCK2, MFN2, MYBBP1A, PDLIM7, COBLL1, ERGIC1, LRRC25, PWP1, PTGES2, TPP1, CPT1A, PFKP, ZNF816, MTMR3, MUC1, DLG1, COL10A1, TRARG1, MSH4, ITPA, RPL13, MIDEAS, BCL2L13, LBP, PTGFRN, PALM3, LARP1, AKR1C3, HINT3, CEBPZ, TPR, ZYX, NUP153, RPL8, ATG16L1, CHID1, COG8, L3MBTL1, RFC5, MYH10, CERS4, EXD2, BPIFB1, COG6, ACADM, TRIM5, TRAP1, PRAG1, PLEKHO2, MAVS, P4HA1, PGLYRP2, IGF2BP3, FRZB, FBXW8, TSTD2, MGMT, MX2, COL6A5, CDCP1, SIRPA, NSFL1C, ALDH1L1, MICALL2, SASH1, ACO1, POF1B, RPL32, HNRNPL, HNRNPA2B1, PMVK, CTTNBP2NL, RHOG, CD163, KLK14, NCOR2, POLR1A, KRT8, FEZ2, EIF5AL1, FGB, CIAO1, EFHD2, NASP, CPA3, ICAM1, GINS1, NPC1, PCSK1, NOP10, SCARF2, GLRX5, WDR45B, TBL3, LILRB4, ALAD, PTPN1, MATR3, WASHC1, PSPH, DMKN, MRPL50, PITPNB, ZFR, ADNP, MCUR1, ELAVL1, NDUFV1, TBCB, LIMD1, CHGA, PWP2, TNN, PDPR, ADHFE1, HERC6, ARHGAP45, P3H4, IFI16, HBB, SNRNP200, DNAJC12, KLHDC7A, LIG1, SERPINA1, DYNC1H1, MXRA5, CELSR1, ERLEC1, MCM2, PARP10, PPP6R3, ATP5ME, NDUFA7, ITGA6, F13A1, DDX18, ZNF638, KIF13B, SIGIRR, FBXO27, LOXL4, MRM3, ASCC2, CALR, YIF1B, ECHS1, NDUFB6, UFSP2, TMEM192, DNAAF10, PAPSS2, TRPS1, CAPN1, TCIRG1, CGAS, ATP5MJ, GART, SH3PXD2B, KRT79, AKR7A2, LAMB3, SLK, SYNE2, FASN, PDLIM4, LOXL1, AIF1L, TFF1, RABEPK, FERMT3, PUS3, MRPL45, NUDT19, OSBP, ADAM12, NLRP8, MMP8, NOSTRIN, RAD23A, LECT2, KRT6B, WARS2, APBB2, S100A7, NCAN, EML3, HLA-DRB5, AKAP5, VPS26A, XAB2, C11orf68, MTARC1, TSEN15, BSPRY, SHMT2, EEF1B2, CD109, PIEZO1, HSP90B1, LRPPRC, SORD, CRACD, EGFR, PANK4, NEK5, FRK, ZNF717, PRRC2B, AFAP1, PKP3, TRAF3, GOT2, PDE5A, MAST4, TP53TG5, RPL9, ANG, NCOA7, TRMT13, ZC3H8, LAMB2, COPG1, DDT, EXD3, LONP1, PDCD11, CRYBG3, UHRF2, ACOX3, NOP2, PYGB, MOCS2, SULT1C2, FAM114A2, CES1, TJP2, DEPTOR, URB2, GAK, KRT75, NTAN1, TKT, AK1, CDA, SCARB2, GAA, CLC, RPS3, LRP11, PON1, GLOD4, FSCN1
Column: NIHMS778057-supplement-supp_table5.xlsx-Variants-Unnamed_115
Caption: data generated from portions of the same tumors and matched germline DNA (Fig. 1a, **Supplementary Table 5**)

Genes (591): GAK, PIF1, LAMA5, SSC5D, PTPRA, SPATA18, PAXX, PIDD1, APEX1, BBOF1, STING1, DNAJA1, DYNLRB1, NPLOC4, GNA12, MACROD2, KIAA0825, PCNT, SHANK2, PALM2AKAP2, RBFA, C19orf33, INTS14, EIF4A1, NCDN, CRACR2B, S100A9, MAGI3, EHMT1, SH3PXD2A, PML, STK25, EPB41L3, TMSB10, PTPRF, LUM, STAC2, ZNF638, TPD52L2, SEMA4C, NDUFV3, ABHD11, ABR, LTF, VAPA, EPB41L1, SEPTIN9, CTTN, RBM33, LSP1, INPP5J, METRNL, FAM120A, GOSR1, TFG, CIAO3, NIT2, HNRNPA3, CAPRIN1, HDHD2, LSM14B, CAMSAP3, ADAR, APPL1, SNRPE, CYFIP1, TCF7, PSMC5, HSPA9, TOP2A, ECM1, NLN, FASN, RFX3, PROSER3, F13A1, EIF3A, PES1, CPAP, CASP10, HDGF, HNRNPA1, MSN, RELCH, HSP90AA1, TLE3, COMT, RPLP2, NUDT5, CTNND1, TGS1, SMC1B, CCNY, NPHP3, GPI, ACTR3, BCAS1, EFEMP1, FBXO38, SH3BP5, PSMD11, LBP, PRRC2C, HMGA1, FLNB, NPC1L1, LLGL2, PLEKHG5, AKAP9, ARSB, WWC3, ANKDD1A, EPN2, ADSS1, CIC, KMT2D, NNT, ABHD12B, GPSM1, SLC2A9, HMOX1, TRERF1, BCAS3, ITPRID2, NOLC1, CDH1, CEP350, PCBP2, ALPL, EZR, ANXA2, EFHD2, SULF1, RB1CC1, AK3, FEZ2, NAA15, NEXN, CCT6A, GLUD1, EXOSC2, MCM3, HIBADH, HM13, TACC2, UCHL5, MYOM1, ANK2, NCOA1, FANCE, ARHGAP21, OARD1, GOLGA8A, ADGRL1, ACE2, FMR1, ANO1, CEP70, HECTD4, DCLRE1C, ARHGEF1, MPRIP, ZBTB44, BKGD, VCP, ZNF618, KCNJ3, UGGT1, ZFPM1, TUBB2A, DST, EPB41, HNRNPK, SLTM, LDAF1, ANKHD1-EIF4EBP3, REL, YBX1, LSM14A, KRT7, VCL, ATXN2L, SRRM1, GRK2, GSTZ1, DAB2IP, RPS15, PDS5A, PCBP4, RGS14, NUP214, NID2, EML2, ANXA11, ANKRD26, GREB1, TFDP1, UBQLN1, MAU2, KCTD10, MIB2, GSTP1, CALR, PDGFRA, DNAJC2, KDM4C, ARAP1, PRKCD, FGD3, PHPT1, PALLD, CORO1A, PLD1, CD99, ATP5F1C, HECTD1, EXOC2, BAG3, EXOSC5, KTN1, MRPS35, LMO7, ANKRD16, CINP, NIPSNAP2, PRKCSH, COL12A1, MRPL38, LARP4B, POLB, MCF2L, PHLDB3, UHRF2, CASP8, SIK3, ATF3, ZYX, NAA50, CPSF6, AKR1C2, ANXA6, PXDN, PTPRK, CPNE2, RACK1, HPX, ARRB1, ANK3, UBE2D2, RUFY1, PRRG2, RPL18A, KANK1, PPP1R12A, SNX1, AIFM1, PARP12, ANKS1A, RGL1, MACF1, CAST, PRMT1, SLC25A48, CDC42BPG, PRDM5, SERTAD4, PRPF40A, MLH1, LMTK2, FLNA, NFIX, OPA1, SEC24C, GGT1, HUWE1, ARHGEF12, LIME1, PTPRT, CDV3, SAFB2, MTDH, ACACB, OSBPL6, SEMA4D, RNF213, STRN3, HTRA3, SH3KBP1, MTCH2, RAC1, FAM193B, S100A14, CD2AP, ARHGEF17, TRAK1, ATRX, FCAMR, COG1, SLC1A3, NLRC3, TBCE, MELK, CFH, INTS11, ARFIP1, NSMCE2, GLS, SHROOM3, TRIP10, SUN1, SLC35A2, MVB12B, MATR3, TAPT1, SMC3, MEMO1, SLC6A8, RPS6KC1, TNNT1, CAD, CASK, ARHGAP18, DECR2, UBE2U, NUMA1, CDC42BPB, R3HDM1, TAGLN, XRCC5, PSMA5, FRYL, TANC2, ARL13B, TUBA4A, PTBP2, SMIM29, SRI, YRDC, HERC3, MYO6, VAT1, CHD3, BPTF, TIA1, NFIA, SEPTIN7, LRPAP1, PPP2R2A, NASP, POLR2H, RPL26, RAB4B, DENND3, AGR2, NSF, KDM1B, CPSF4, TPM1, MTG1, PMM1, ASAH1, KLC1, HSPH1, VASP, DSTN, CLSTN1, SLC6A17, PTPN9, SLC24A3, PTDSS1, GULP1, CDK6, ESRP1, DDX3X, PLXNA3, MCM5, AARS1, ASAP2, AFDN, TRAPPC9, PKP4, RIC8B, ITGA6, PM20D2, C1orf35, NID1, DESI1, MLPH, EPHX1, MYO5B, HADHA, PLEKHG3, STK32C, TPCN2, RAB11FIP5, EIF3I, CRIP1, RAVER1, CHMP7, IGSF8, VPS13D, NMT2, GPKOW, BGN, KLC4, PDIA6, LSAMP, NIPAL2, RNF207, CCDC74A, JAM2, GRSF1, APP, SLAIN2, RNF103-CHMP3, LIMK1, POLA1, GRK5, NEK9, ATXN3, NSD3, WDR33, STK39, ZNF185, USP28, PLAA, CIRBP, BOK, RALGAPB, PARP3, PTGIR, NDRG2, MRC2, ERAP2, NFYC, POSTN, U2AF2, MED13, SEC31A, CD47, SMURF2, LMNB1, FMNL2, VIPAS39, ROBO2, RALGAPA2, CEBPZ, LYPD6B, ABLIM3, UTRN, LRPPRC, LGALS1, CEP192, RPRD2, RARRES1, NIPAL3, FUBP1, PPIP5K2, ZSCAN26, KIAA1217, TMEM209, LIMCH1, HMCN1, MTHFD1, RALY, CAMSAP2, RPL11, ASAP3, GMIP, EPRS1, PICALM, RAB15, VPS8, MERTK, ELOF1, PRRC2B, PSIP1, KIF13B, QKI, NAT9, TP53BP1, GAS6, SERBP1, TNS1, USP9X, ALG12, RPS12, MAST2, FBLN2, SF1, FLT4, SEPHS1, PMPCB, OTUB2, TTC17, PPP2R1A, SEC16A, WNK2, FARP1, ZC3H14, DECR1, EWSR1, TBC1D1, FKBP8, PLOD1, LARP7, CHCHD6, REPS2, SLK, TPD52, KRT80, ANOS1, RBP5, PIH1D1, ALCAM, ABCA3, DMXL1, MON1A, LYPLA2, TMEM154, TMPO, NARS2, RPS4X, MAP4, IGF1R, PHACTR2, SNCG, HNRNPM, RAPH1, RGS6, RPL5, TTC24, TMEM68, TG, IFT172, WAC, ECI2, SF3B2, ITSN1, FBF1, EIF4B, TNC, SDCCAG8, ATG3, MBNL2, SIPA1L1, AP2A1, ATP5F1A, PPP1R21, ARFGAP3, PAPLN, REV3L, UBE2I, CCT7, RCOR1, CC2D1A, GPS1, RPS5, BOC, PPFIBP1, STT3B, GPAM, SBDS, ADGRL3, VIPR1, PCID2, PDIA3, GRAMD4, GAB1, GMEB2, RABEP1, ANKS1B, PMEPA1, RIC8A, URI1, TRIM47, PCOLCE, SPTAN1, KLF8, ZNF736, CLIP3, PATL1, FGGY, GIGYF2, ACTN4, CCT3, MVK, LARP1B, GSN, ARHGAP10, ARFRP1
Column: NIHMS778057-supplement-supp_table5.xlsx-SpliceIsoforms-Unnamed_114
Caption: data generated from portions of the same tumors and matched germline DNA (Fig. 1a, **Supplementary Table 5**)

Paper: PMC5102256 (part 2 of 2)
